Paper: PMC11646052
Gene lists read by software from the paper's tables and supplementary files (Rummagene). Names were converted to human gene symbols, whatever the organism studied; row order is not kept.

Column: FSB2-38-e70247-s006.pdf-0-Unnamed_0
Genes (20): BATF2, BIRC3, CCL22, CCL5, CXCL1, CXCL11, CXCL8, EBI3, EREG, IFI44, IL1A, IL2RG, LIF, OASL, PTGS2, RSAD2, SERPINE1, TNFAIP3, TNFRSF1B, TNFRSF9

Column: FSB2-38-e70247-s006.pdf-1-Unnamed_0
Genes (20): CCL22, CD83, CX3CL1, CXCL1, CXCL11, EBI3, EREG, ICAM1, IL1A, LIF, PDGFB, PLAU, PLAUR, PTGS2, RIPK2, SOD2, TNFAIP3, TNFRSF1B, TNFRSF9, TRAF1
